Source: Rummagene, which extracts columns of genes from supplementary tables. Genes are given as human symbols even where the study used another organism, and not in the table's order.

Genes (146): ABCC12 ADAM9 AHSA1 ALDOA ANGPTL4 ANKRD1 APEX1 ATG5 BAMBI BCAT1 BCL9 BIRC5 BRD4 CCND1 CCND2 CCNG1 CDCA4 CDK14 CDK6 CDK9 CEMIP CPEB4 CREB1 CTNNB1 CXCR4 DDX5 DENND2B DLK1 E2F1 E2F5 EIF5A2 ELK1 EZH2 FADS1 FBXO22 FGF2 FGF7 FKBP11 FN1 FOSL2 FOXC1 FUT4 FZD3 FZD7 G3BP2 G6PD GLI1 HDAC4 HK2 HMGA2 HMGB1 HMGB2 HOXA13 HOXA9 HOXD9 IGF1R IRS1 IRS2 ITGA6 ITPR1 KCNC4 KLF10 KLF12 KLF5 KLF7 KPNA4 KRAS LOXL2 LPAR3 MAEL MEF2C MMP13 MMP2 MSI2 MYH9 MYL9 NDRG3 NETO2 NFIA NFIB NKIRAS2 NOB1 NOTCH1 NOTCH2 NRSN2 NUPR1 PDCD4 PDRG1 PDZD2 PFKM PFN2 PGK1 PKP2 POU2F1 PPM1D PTEN PTH1R RAB10 RAB13 RAB14 RAB22A RAB3D RAP2B RASSF6 RHEB RHOB ROCK1 RSF1 RUNX2 S100A6 SIK2 SIRT6 SIRT7 SIX1 SNAI1 SNX3 SOX12 SOX18 SOX2 SOX4 SOX5 STAT3 SYK SYTL2 TCF4 TEAD1 TET1 TET3 TFAP4 TGFA TOP2A TP53 TP53INP1 TP63 TRAF4 TRARG1 TWIST2 USP22 USP47 VEGFC WNT2B WNT7B WTAP YAP1 ZEB1 ZEB2
Column: 12929_2024_Article_1049.nxml-Table_1-Unnamed_1

Genes (84): AKT3 APC2 APOA1 ARL2 BCL2 CASP1 CCNA2 CCNB1 CDCA4 CDK14 CEP55 CFLAR CHI3L1 CNOT7 CPEB1 CREB3 DDX5 E2F2 EGFR FADS2 FGF2 FOXC2 GAB1 GPX4 HAVCR2 HDAC4 HK2 HMGA2 HMGB1 HMGB2 HOXB2 HOXB6 IGF1R IGFBP3 IKBKB IL6R IRF2 JAG1 KCNH1 KLF10 KLF12 KLF6 KPNA4 LDHA LEF1 LIN28A MAFB MAP3K9 MAPK1 MAPK7 MCL1 MDM2 MTDH PAX3 PDCD4 PDE7B PF4V1 PLK2 PLOD2 PNN PTBP1 PTEN PTPN1 RAB3D RAC1 RUNX2 RUVBL1 SFRP1 SLC7A11 SOX5 SP1 STAT3 STX6 TEP1 TGFB2 TRIM44 TRIM66 TWIST1 WNT5A XIAP XPO1 YAP1 ZFP1 ZNF652
Column: 12929_2024_Article_1049.nxml-Table_2-Unnamed_1

Genes (32): ABCB1 AKT2 ATG4B BDNF CCND1 EZH2 FBN1 FN1 FOSL2 FZD4 GFRA1 GSTM2 HMGA2 IFIT2 IGF1R IL6 KLF12 KLF8 MBTD1 MCL1 MSH6 PTN RAPGEF5 RASSF6 SLC7A11 SP1 STAT3 TGM2 TP53INP1 TRIAP1 WNT5A ZNF32
Column: 12929_2024_Article_1049.nxml-Table_3-Shared_miRNA

Paper: PMC11151680
